Paper: PMC11487180
Gene lists read by software from the paper's tables and supplementary files (Rummagene). Names were converted to human gene symbols, whatever the organism studied; row order is not kept.

Column: 41419_2024_7124_MOESM2_ESM.xlsx-PAK6_PHM-Unnamed_4
Genes (38): AFDN AKT1 ANXA6 APP AR CDC42 CDH1 CDK1 CKAP2 DAPK1 ESR1 ESRP1 GIMAP8 HRAS HSF2BP HSP90AA1 LNX1 LRRC45 LRRK1 LRRK2 MAK16 MAPK14 MDM2 NEK6 PAK4 PKM PTPRD RAC1 RHOJ RHOV SEMA3B SNX2 TNXB TPD52L1 YWHAE YWHAG YWHAQ YWHAZ

Column: 41419_2024_7124_MOESM3_ESM.xlsx-Primary_cilia_proteome-human_symbol_cillium
Genes (628): ABCA4 ABCC4 ADAM15 ADCY3 ADCY5 ADCY6 ADGRV1 AGBL2 AGBL4 AHI1 AK7 AK8 AKAP14 AKAP4 AKAP9 AKT1 ALPK1 AMBRA1 ANKMY2 ANKS3 ANKS6 ANO2 ANXA1 APP ARFGEF2 ARHGAP35 ARL13A ARL13B ARL2BP ARL3 ARL6 ARMC9 ARR3 ATG14 ATG16L1 ATG5 ATG7 ATP1A4 ATP2B2 ATP2B4 ATP6V1D AURKA B9D1 B9D2 BBIP1 BBOF1 BBS1 BBS12 BBS2 BBS4 BBS5 BBS7 BBS9 BEST2 BSG C11orf97 C1orf115 C2CD3 CABCOCO1 CABS1 CABYR CALCR CAMSAP2 CAMSAP3 CASK CATSPER1 CATSPER2 CATSPER3 CATSPER4 CATSPERB CATSPERD CATSPERG CATSPERH CATSPERQ CATSPERZ CAV1 CBL CBY1 CC2D2A CC2D2B CCDC120 CCDC170 CCDC178 CCDC181 CCDC39 CCDC40 CCDC61 CCDC63 CCDC66 CCDC68 CCDC88A CCP110 CCSAP CCT4 CCT8 CD24 CDC45 CDHR1 CDK10 CDK20 CDKL5 CEACAM1 CENPF CEP104 CEP126 CEP128 CEP131 CEP162 CEP164 CEP170 CEP19 CEP20 CEP250 CEP290 CEP295NL CEP41 CEP78 CEP83 CEP89 CERKL CETN1 CETN2 CETN3 CFAP100 CFAP119 CFAP126 CFAP144 CFAP157 CFAP184 CFAP20 CFAP206 CFAP221 CFAP251 CFAP263 CFAP298 CFAP36 CFAP410 CFAP418 CFAP43 CFAP44 CFAP45 CFAP47 CFAP52 CFAP53 CFAP54 CFAP58 CFAP65 CFAP69 CFAP70 CFAP73 CFAP90 CFAP96 CIB2 CIBAR1 CIBAR2 CILK1 CIMAP3 CIMIP2A CLCN4 CLTB CLXN CNGA1 CNGA2 CNGA3 CNGB1 CNGB3 CNTRL CPAP CPLANE1 CPLANE2 CRB1 CROCC CSNK1A1 CSNK1D CSNK2B CTSH CUL3 CYLD CYRIB CYS1 DAAM1 DCDC2 DCDC2C DCTN1 DCX DISC1 DLD DLEC1 DLG5 DNAAF1 DNAAF11 DNAAF19 DNAAF2 DNAAF4 DNAH1 DNAH11 DNAH12 DNAH17 DNAH2 DNAH3 DNAH5 DNAH7 DNAH8 DNAH9 DNAI1 DNAI2 DNAI3 DNAI4 DNAI7 DNAJB13 DNAL4 DNALI1 DRC1 DRC10 DRC11 DRC2 DRC3 DRC4 DRC5 DRC7 DRC8 DRC9 DRD1 DRD2 DRD5 DYNC2H1 DYNC2I1 DYNC2I2 DYNC2LI1 DYNLL2 DYNLT2B DYNLT4 DZIP1 DZIP1L EFCAB7 EFCAB9 EFHC1 EFHC2 EHD1 EHD3 ELMOD3 ENKD1 ENKUR ENTR1 EPS15 ERC1 ESR2 EVC EVC2 EZR FAM149B1 FAM161A FAM161B FANK1 FBF1 FBXL13 FFAR4 FHDC1 FLACC1 FLCN FSCB FUZ GABARAP GALR2 GALR3 GAPDHS GAS2L2 GLE1 GLI1 GLI2 GLI3 GLIS2 GNAT1 GNAT2 GNAT3 GNB1 GNB5 GNGT1 GPI GPR157 GPR161 GPR19 GPR83 GPR88 GRK1 GRK3 GRXCR1 GUCA1A GUCA1B GUCA2B GUCY2D GUCY2F HDAC6 HK1 HNF1A HOATZ HTR6 HYDIN HYLS1 IFT122 IFT140 IFT172 IFT20 IFT22 IFT25 IFT27 IFT38 IFT43 IFT46 IFT52 IFT54 IFT56 IFT57 IFT70A IFT70B IFT74 IFT80 IFT81 IFT88 IFTAP INHA INPP5E INTU INVS IQCB1 IQCE IRS1 JADE1 KCNF1 KCNJ10 KCNQ1 KCTD10 KIAA0586 KIAA1549 KIF17 KIF19 KIF27 KIF2A KIF3A KIF3B KIF5A KIF5B KIF5C KIF7 KIF9 KIFAP3 KISS1R KLC1 KLC2 KLC3 KNCN LCA5 LCA5L LDHC LRRC56 LYAR LYZL4 LYZL6 LZTFL1 MACIR MAGI2 MAK MAP1A MAP1B MAP1LC3B MAP4 MAPK15 MAPRE1 MAPT MARK4 MCHR1 MERTK MKKS MKS1 MLF1 MNS1 MOK MOSMO MROH2B MYO3B MYO5A MYO7A MYOC MYRIP NAXE NEDD1 NEDD9 NEK4 NEK8 NIN NME5 NME7 NME8 NOTCH2 NPFFR1 NPHP1 NPHP3 NPHP4 NPY2R NUBP1 NUBP2 NUP42 OCRL ODAD1 ODAD2 ODAD3 ODAD4 ODF2 ODF2L OFD1 OPN1LW OPN1SW OPN3 P2RY1 PACRG PAFAH1B1 PCARE PCDH15 PCDHB13 PCDHB15 PCM1 PCNT PDC PDE1C PDE4C PDE6A PDE6B PDE6G PDE6H PDGFRA PDZD7 PEX6 PFKM PGK2 PHYH PIK3R4 PIN1 PJVK PKD1 PKD1L1 PKD2 PKD2L1 PKHD1 PKM PLEKHB1 PMFBP1 POC1A POC1B PQBP1 PRCD PRKACA PRKACB PRKAR1A PRKAR2A PRKAR2B PRKCA PRLHR PROM1 PROM2 PRPH PRPH2 PSEN1 PSEN2 PSMB4 PTCH1 PTGS1 PTK2 PTPN23 PTPRK QRFPR QRICH2 RAB10 RAB15 RAB27A RAB28 RAB8A RABEP2 RABL2A RAPGEF4 RD3 RDH11 RGR RGS9 RGS9BP RHO RILP RILPL1 RILPL2 ROM1 ROPN1 ROPN1L RP1 RP1L1 RP2 RPGR RPGRIP1 RPGRIP1L RRH RRP7A RSPH1 RSPH3 RSPH4A RSPH6A RSPH9 RTTN SAG SAXO1 SAXO2 SAXO4 SAXO6 SCLT1 SCNN1A SDCCAG8 SEPTIN2 SEPTIN4 SEPTIN6 SEPTIN7 SEPTIN9 SHANK2 SHANK3 SLC22A14 SLC24A4 SLC25A31 SLC9B1 SLC9B2 SLC9C1 SLCO6A1 SMO SNAP29 SNTN SORD SPA17 SPACA9 SPAG16 SPAG17 SPAG4 SPAG5 SPAG6 SPATA19 SPATA4 SPATA6 SPATA7 SPEF1 SPEF2 SPTBN5 SSNA1 SSTR3 SSX2IP STARD10 STOML3 STRC STX3 SUFU TAPT1 TAS2R4 TBATA TBC1D30 TBC1D32 TBC1D7 TBCC TBX3 TCHP TCP11 TCTN1 TCTN2 TEDC1 TEDC2 TEKT2 TEKT3 TEKT4 TEKT5 TMEM107 TMEM138 TMEM17 TMEM216 TMEM231 TMEM237 TMEM67 TMEM80 TOGARAM1 TOGARAM2 TOPORS TPGS1 TPPP2 TRPV4 TSGA10IP TSPEAR TSSK4 TTBK2 TTC21B TTC23 TTC29 TTC8 TTLL1 TTLL10 TTLL11 TTLL13 TTLL2 TTLL3 TTLL4 TTLL5 TTLL6 TTLL7 TTLL8 TTLL9 TUB TUBA3C TUBB4A TUBG1 TULP1 TULP2 TULP3 TXNDC15 UBXN10 UMOD UNC119B USH1C USH1G USH2A USP9X VHL VIPR2 WDPCP WDR11 WDR19 WDR35 WHRN WRAP73

Column: 41419_2024_7124_MOESM3_ESM.xlsx-overlap_PAK6_array-cilium-REAL_MATCH_PAK6_OVER_CILIUM_INTERACTOME
Genes (6): AK7 CCDC40 DRC3 ENTR1 IFT38 SUFU
